Paper: PMC4303599 (part 1 of 5)
Gene lists read by software from the paper's tables and supplementary files (Rummagene). Names were converted to human gene symbols, whatever the organism studied; row order is not kept.

Column: jgenv03p0029s1.xlsx-supplementary_Table_S2-Unnamed_2
Caption: of gene co-regulation are highly conserved across these platforms. This is quantified in the **Supplementary Material**  Table S1: The overlap between co-regulation matrices from the various platforms used for the dGCR database. Table S2: Gene lists for the 470 modules based on restricted hierarchical clustering  Click here for additional data file
Genes (454): BCKDK, LZTS2, ZNF45, LCE2B, BTD, SIGLEC5, EID2B, RPS25, PSG6, ITGAV, PLEKHM1, NADSYN1, DOK5, KATNB1, CD1E, NUP37, SULF1, RUFY2, OPN1SW, CCDC70, NDC1, MOB4, STRADB, GALNTL5, SLC34A1, DKK2, NPHP3, RWDD3, DTX3L, H2BC17, NTAN1, SHTN1, PDE6D, REPS2, TENT4B, ASB9, RPL26, FBXW11, APCDD1L, FOXD4L1, JTB, AKAP4, CHRNA6, SLC35H1, HLA-E, OFD1, PGAM5, PAPOLB, BCAR1, PLEKHG5, MRPL50, GHITM, CAMK2B, GUCY1A1, IPO4, NFKB1, FKBP7, SLC26A8, PVRIG, GOLGA8A, C1R, FLI1, TRPM8, LRRTM4, EREG, POLD3, TPTE, SLC12A1, NEFL, CRHR1, CASP12, PRIM1, CCDC28A, RIC3, KLRC3, NECTIN4, SLITRK4, TAOK1, HPS1, PLK3, DAG1, PSMB8, DLG1, DNAI2, SPANXA2, FAM20C, NBPF1, KRT13, TM9SF2, DYDC2, RPF2, BPTF, RFNG, TMEM59L, KRT8, PIK3R2, TGM4, LILRA5, ADAMTSL3, TTC22, ADH1A, CFAP184, FGF14, MYBPC3, NDUFA13, PCDHB12, ABI3BP, SLK, KLHL15, HBA2, MRPL46, SUMF2, TRAT1, DEK, RIMKLA, NXPE4, ZNF189, EXOSC5, HBZ, OIT3, BECN1, SLTM, TLR8, RGPD1, ATAD1, KRT6B, DGKQ, PHF20, CHMP2B, FANCI, HRH3, EMP3, CHCHD1, RNASE7, KRT35, GPR78, FBL, PLXNB3, TLX2, GCDH, SLIT3, CCL27, CKMT1A, MTR, PLGLB2, IFNA16, P2RX3, PLEKHG4, SLC7A14, HRNR, ZNF77, SPMAP2, MMP3, NRAS, CCT4, LMOD1, UQCRFS1, EI24, COQ9, ADRA2A, ATAD2B, CBLN1, SP7, MED18, ITFG1, LCN10, TMEM126A, FGF4, CIBAR2, XRCC3, FGF20, TNN, TAF7L, MANF, SNAPC4, CH25H, MLF2, HERC1, LAX1, USP4, TP53I3, TKT, CRYL1, DEFA4, PRKAA2, H3C3, RHOT2, RFPL3, BLM, SCGB1D2, DBR1, HOXD4, AHDC1, RPL12, VTN, RUFY1, PDE6G, ITPKC, RGS7BP, MOV10, IL36A, KIR3DL1, CSTF2T, BLK, COL6A1, IFT38, DPYS, IL13, GATA1, IFITM3, ATOH1, DRC10, F9, SLC25A29, RBM42, DEFA6, LCE2A, PNMT, MCC, CLEC12A, SNX4, ATF6, SPANXB1, PLEKHG6, COX7C, ARL2, SSBP1, WWTR1, SAA1, CCL3, NT5C2, AZIN1, ACAP1, ZNF771, PFAS, FA2H, RPS18, AGER, MPDU1, MRPS28, CACNA1D, MARVELD2, PKIG, LAMB3, BAP1, PSMC6, RIMS4, FMO5, MAGEH1, ASIC1, MAGEA12, STRN4, TRIM43, FBXL2, TYR, POP1, EDAR, GRIN2B, ERMAP, CCR6, NUP205, FTSJ1, ZNF610, TM4SF5, MYO1A, DMPK, GPR4, RNF150, ZNF211, PFKFB1, TMEM130, RAP1B, PDE4C, PARP14, SFRP2, APOA5, SPG7, KCTD10, GCC2, CRYZ, TCEAL5, MICAL1, BUB1, SULT2B1, ATP1B4, DNAI3, HTN3, NUB1, RAE1, SLC29A3, MMAB, PGBD3, VSTM2A, AVP, CNN2, PRSS8, TAF5, PDCD1, MGAT4C, ADGRF5, CPXM2, CASP8AP2, SERPINB4, PSG8, LTBP4, PSMB6, S100A9, LSM1, TIGD7, LTC4S, SHKBP1, GABPA, IL17RE, ST3GAL4, UGT1A1, COL11A2, PRKAB2, SLAMF9, CILK1, CST4, MAGEC2, COL4A1, CDX2, RETREG2, TTC13, SVOP, PASD1, ZCWPW1, PPIL3, OIP5, KRTAP5-1, PDCD5, FBRS, TRMT6, TLR6, DNAJC13, COX6B1, H4C1, GYPE, TAF6L, SNX29, SSTR4, DUSP1, STAC3, DDX54, COL3A1, NEUROD6, RSBN1, CD302, UBL4B, UGT2B10, ITGA11, PDX1, CD300C, RPL7, HERPUD2, FCGR1A, TRPC4, TMX3, CNTNAP4, PYCR2, ADGRB3, TMBIM1, UTP18, SERPINA11, ROR2, ZNF692, KRR1, DPPA4, NSUN3, HLA-DPA1, LRRC32, MAP4K1, PPT1, ANAPC11, HOXD8, CIDEC, RNF208, PPP5C, ARID4B, TSPAN1, UBTD1, EIF3D, SULT4A1, VCF1, LY86, ZNF559, F2, CRYBA4, IFIT3, ANKRD49, SALL3, GZMH, SLC14A2, NDUFAB1, SYNDIG1L, ZNF800, ZNF302, LSM12, UBD, TOP3A, TIMM17B, RUVBL2, CCL19, XPO6, SH2B2, SLCO1B1, RNF41, CSF2, VPS45, MIXL1, GFRA3, ZNF626, RPUSD2, CHIC2, ECHS1, TUBA1C, MYOZ1, USP34, COL26A1, FCER1G, PHOX2B, ZNF514, PWP2, CCNB2, SLCO1C1, OPRK1, PNRC1, ZSCAN26, SMARCA1, TBC1D23, FKBP8, APRT, LYSMD3, BIRC5, APBB1, TXLNB, NMD3, SRRM4, SLC11A1, C1QA, EIF2AK4, PARVG, DKC1, ZNF609, GRM2, FAM86B1, IFNL2, RIT2, ZNF273, HNRNPA3, CUZD1, CYP3A4, ARRDC3

Column: jgenv03p0029s1.xlsx-supplementary_Table_S2-Unnamed_3
Genes (456): ADGRG3, FGF8, COPS9, MVK, SYT2, RNPEP, RPS3, VBP1, PCYT2, HBE1, CDC20, CTRL, SLC6A16, PPP2R1A, NDUFB7, MED8, SMC6, TGFBRAP1, APOF, IRGM, MRPS23, CSTF1, ZNF439, DRD2, RAB2B, SLC22A6, KLRC2, MOB1B, ASNSD1, CD1B, H4C6, SMARCB1, NLE1, CNN1, SLC66A2, HLA-F, UPK2, EXOC3, PSG4, TNP1, TSPO2, KLB, KAT2A, RPS20, COL1A2, CAPN7, ANGPTL3, NIFK, HCAR1, SCGB2A2, TSSK3, EPHX4, HLA-DRB3, ZBTB21, AREG, KRT20, GPBAR1, PARP11, CKMT1B, BSG, COL6A2, METTL1, ZNF43, IL17RC, PORCN, SPEG, CCL7, LTN1, RNASE6, TRIM27, ZMYM4, KLHL40, GPR150, TBC1D5, P2RY13, MTMR1, MRPS18C, TRMT13, KCNE5, KLK2, ANAPC4, IFNA10, WBP4, ZNF594, H2BC3, ADAM32, GPR137, DLG2, KCTD8, DKK4, MYH9, BCAS1, ARR3, AMER2, TMED5, MPDZ, AMD1, EVPL, NXPH1, SMOC2, RETNLB, LDLRAD1, SEMG1, PRPF31, SVBP, AKR7A3, PAIP2, ATP5MF, AVPR2, KLF1, SPCS1, ATP5MC3, SLAMF6, TAF12, MCHR1, FAM90A1, PCF11, TTBK2, CFHR4, CRYBB1, CD22, TTK, ERBB4, NBPF14, EXOSC2, ZDHHC18, SLC44A4, CYP3A7, CTCFL, TMED4, UTP14C, MRPL53, USP1, PPARGC1A, SCYL1, CELF3, PSEN1, DLGAP3, EIF3L, RFC5, PEX1, NPTN, STAB2, GOLGA4, IL37, RPL9, PTK7, GP6, EEF2KMT, CDH11, SPATA19, TEP1, PI4KB, PSMC3, DOHH, SPANXC, ZNF577, ZNRD2, TMEM200A, STON1, ZNF85, ACO2, MAGEC1, GRHL1, CARS1, USF2, PCDHB11, WDR4, SMR3B, PGAP3, C1QB, CSF3R, RTN4RL1, ACD, UQCRH, NPY2R, CFAP100, KRT6A, PSMB9, LCE2C, ZNF580, CEND1, MRPL45, GOLGA8B, PNISR, CDR2L, RAB13, ADAMTS2, ECM2, COL4A2, S100A4, NDFIP1, DDX20, OTUD1, RNF123, DHRS13, MUTYH, DCAF12, RNASE4, NKAIN1, KRT18, SAG, ATXN2L, PRIMA1, APOH, MGAM, TCEAL6, PANX3, XIRP2, ADIPOQ, HNRNPA0, GGCX, SPAG8, FCRL1, IFITM2, BICC1, GUCY1B1, SFTPC, HMGCS2, LRFN5, MAN2C1, C1QTNF7, ZNF180, HLA-DRA, GPC5, KRTCAP3, DSN1, WASHC2C, SLC4A10, GMCL1, DHX58, ANKRD53, CST2, ASTN1, FILIP1L, SLC6A3, ZNF257, ACTL7A, KRT33B, ZNF223, IRAK2, RNASE2, CDX1, CENATAC, MRPL13, HBA1, RIGI, LAMB1, S1PR3, CLK4, USP24, SERPINA9, UGT2B7, COP1, IMPA1, SPRR3, EIF3M, IMPDH2, KDM5D, HECA, MBOAT7, PARP10, CSF3, WDR62, PCDH11X, PTPRCAP, KIF14, ESF1, TYROBP, RAB25, RGPD2, DDX51, ROBO3, TUBA1B, CHMP1B, PRAP1, SPANXD, MAPK8IP1, MAFK, TFEB, KIR2DL2, NYX, DGCR6, ANKRD55, SLC71A1, S100A8, FOXD4, PLPP4, UROC1, FANCD2, HCAR2, FHL3, RPL39, PSG11, LIPF, RFPL2, SERPINB3, IFIT1, PGD, POU5F1B, RFC4, RAI2, SSX4, RIOK1, TRIM49, NOLC1, KERA, UMOD, RIMS1, IQCK, WIPF1, TRIML1, NAA10, SS18L2, ABCA7, TBR1, MFSD1, COL9A1, BMX, ZNF540, MEIG1, KRTAP5-4, SPC25, PIK3R3, CSN2, NEUROD1, UGT1A9, ADCY6, CAPZA1, FGF11, CD8B, ATP5F1D, IQCN, DDX28, NFAT5, CISD2, ADAM9, KLC1, CRELD2, NDRG1, OSBPL7, C1S, SMU1, MANSC1, FBXL20, TEAD1, MYH2, ROCK1, MRPL1, TTR, DOC2A, SMAD4, NRSN1, CMYA5, TMEM43, GNG3, MT4, LCN8, EMC2, SAA2, DTX3, ECH1, KRT2, CDH5, TBC1D10C, DNA2, NPPA, CEP350, GRIN2D, ZKSCAN4, H1-3, ZNF57, NEFM, DBH, PRPF6, ACADM, OXT, CXCL13, TSSK6, GNLY, SLC32A1, CEACAM8, CCL4, ADH1C, RAB18, EPB41L3, MMP1, POU5F1, TYRO3, CXCL9, BLTP2, ATP6V1G2, MAGEA6, NUP155, HOXB4, CCT8, ZNF419, BTAF1, SVEP1, MAPRE1, HAPLN2, GGT6, COPS2, PLA2G15, IL3, LCE3D, GSPT2, ATG2A, ATAD3B, APOC4, PEX11B, KCNE4, GYPB, MLANA, CCNA2, METTL21A, MRPS15, DDHD2, ARHGAP30, HINT1, DNAH9, ARMC3, EIF3J, PSMB3, PCDHB6, NOS3, RAD51C, ERCC6, FKBP6, PRSS27, EEF1A2, KCNH7, SUGP2, IFNL1, TNFRSF18, LAMC2, POLD2, LTBP3, MS4A12, SH2D1A, LILRA3, DSPP, FNDC1, PRTFDC1, HNRNPD, ZNF22, RPL11, FOS, MAFF, ZBTB41, HOXC9, WTIP, ZBTB7C, DEFA5, SP8, RPA4

Column: jgenv03p0029s1.xlsx-supplementary_Table_S2-Unnamed_4
Genes (375): SPAM1, S100PBP, STATH, MAGEA3, CCNT2, ETF1, GRB7, CBLN3, TBXT, KCNJ1, CRAT, PRF1, DGUOK, ICAM4, KLHL10, CSN1S1, DPM2, SPI1, HMGN2, SERPING1, CHGB, STK31, GPR158, NCR3, RIPK2, KCNK4, MRPL15, ZFY, GART, KRT4, SCUBE2, CLIC4, RPL36AL, NFIB, FAM234B, MRPS33, SOX1, ZNF438, IL2, C1QTNF3, GCKR, CD1D, CTNND2, RPS2, PSME1, ZNF304, IFITM1, CHMP7, CDH13, TALDO1, SERPINH1, KIN, EMD, CASP5, NAGA, GNGT2, SCG2, PTMS, PHC2, GTF2IRD1, TMEM177, PRM1, MRPL44, GTF2F1, ADAMDEC1, CDH8, CD19, RRP9, DMTN, TIPIN, COMMD4, KLF4, KRTAP3-1, AKAP9, HBB, FOSL1, MAPK9, SUPT5H, AADACL2, VAV1, TRAIP, APCDD1, BNC2, SNX16, ERN1, TNFRSF4, HLA-B, MBD3L2, TRAFD1, SREBF2, MRPL40, EIF2AK1, CLDN7, SCN10A, MAP1S, TIMM13, DPYD, PAK5, CYP2C9, CXCR5, STAG1, SNCB, ABO, GSDMB, SMTNL1, CRYBA1, HERC3, MAPKAP1, UQCRC1, HAUS2, PPIG, SPAG4, MYL7, CAPZA2, UMPS, MAPT, SLC39A12, KRTAP6-1, SLC1A6, NXPH4, TRIM56, TMEM183A, PALM2AKAP2, HOXB7, GUCY2C, STX2, RBM11, PCDH11Y, ZAP70, METTL17, NDUFA2, SSX1, IFNA4, BCKDHA, PTGDR2, HIRA, SEMG2, ANXA13, KLHL28, UBA1, RASD2, RCC1, UGT2B11, EPB42, LRRC51, HEXA, CXCL11, SLC44A1, PRMT1, PSG9, KIR2DL1, IRX3, CHMP4C, GMNN, YIF1A, SUMO1, FBLN5, CRIP2, KCTD4, SERPINC1, NCAPG, REV1, BCL6B, HLA-DPB1, ACAT1, PSMB4, RTP3, LTV1, NFKBIE, ITIH1, PAN2, RPGRIP1L, CATSPER2, PDE7B, UBE2Q2, OAS2, GLI2, ATP6AP1, TTC9B, SLC25A25, CLDN5, STARD3, VWC2, PRR15L, TSNAXIP1, GEM, PHAX, KCNV1, CSF1R, ABHD6, AKAP13, TP53BP2, MRPL32, YWHAQ, CENPM, C2CD5, RPL27, RIT1, ERF, DERL3, GPRASP3, COX7B, IFITM5, DLL3, NSUN5, SMYD5, RCHY1, SLPI, SMC3, CXCL2, GZMK, ZNF529, VPS13D, ZNF347, NANOG, LGI1, ZBED5, CILP2, NCAPH2, ITGA4, ESRRG, HLTF, KLF13, SNRPD2, APC2, PYGM, RFWD3, H3C11, D2HGDH, CTNNA2, BEST2, SFTPD, MTPN, PLIN1, MRPL12, IL11RA, SELE, S100A6, FIP1L1, STN1, LCE1A, NSMCE4A, CYP2A6, ACTR1A, PHLDB2, ZNF83, CSRNP1, CDKL3, ATP4B, ASB10, PLA1A, RPS6, KYAT1, MAP3K19, ERGIC2, PFDN2, ALPG, ABAT, ABHD5, IMPDH1, PROCR, ZNF680, GEMIN6, ZNF708, IFIT2, LILRB2, MRPL23, GRM7, ITGBL1, MRPS35, TYRP1, PMFBP1, RCVRN, PODN, ERCC4, PPP1R12A, ANKRD23, CD1A, BIRC6, EXOSC4, GPRC5A, MITD1, REG3A, CEACAM3, AZU1, RAB14, DHRS12, MYCBP2, POLE2, PCMTD2, VNN2, STIL, SSX2, SF3B4, NEK6, HAL, RPL23, LILRB3, KIF20A, MRPL47, FAM3D, KLK13, G3BP2, PYCARD, HOXA4, DPH3, LTA4H, SLC39A5, UPK3A, LIPC, KLRC1, FCRL3, PLAT, TSSK2, CTRC, ATF2, PIP, TBC1D22B, PCDHB7, RSPRY1, DNAI1, ERAS, ZBTB6, SSH1, TMPRSS13, GIPR, ACTG2, SLFN11, UBA3, SCRN1, KIF26B, COL21A1, MRAP, SPAST, ITGB2, KRT6C, CUBN, HCCS, RHPN1, YARS1, CABP5, GRHL3, ARFGAP1, CDC25C, PDIA4, KBTBD4, LCE1C, LAMA2, RBMX, MRPL14, IRF1, RIBC1, TRAF3IP3, RSF1, TBC1D17, S100A7, NFYA, MYO9B, RNF11, TM6SF2, ABCG8, SRP9, GAK, PLLP, COL1A1, H3C8, NKX6-2, SPRR2G, IFNL3, SYP, ELOVL1, EMCN, SPCS2, AGT, MDC1

Column: jgenv03p0029s1.xlsx-supplementary_Table_S2-Unnamed_5
Genes (347): BSN, ZNF320, MCL1, SSTR5, ANKRD11, UBE2F, REEP1, PPP3R2, TNMD, ZNF134, SALL4, CCNY, CCR5, MAGEA2, TMOD4, DTWD1, SNIP1, PGM5, TPPP, CYLC2, DPP3, BDP1, STXBP5L, PAGE5, SFTPB, CXCL1, CEACAM4, DKK1, COX6A1, TYK2, FSD1, MRPS18B, FOXP4, F13B, SPG11, CCL13, ZNF337, HERC5, CYP4F8, RNF126, TMTC3, YTHDC2, CLDN3, SELENOP, KIF5B, DLGAP2, METTL3, HLA-DQA1, MYOZ2, WFDC5, FZD3, SUMO2, CFAP45, PSIP1, RNASE3, RECQL4, TNFRSF10C, MED21, GPAM, PIWIL2, ARL11, CA1, DLEC1, AACS, EIF3C, KCND2, POGZ, LRRC34, TROAP, PLD4, ALDH6A1, IARS2, HOXC10, FAM78A, UBAP2L, PRR4, HLA-A, PRRC2A, GABRG2, POLR1G, ALOX5AP, HNRNPM, HYOU1, MELK, HERC2, MRPS9, GSTA5, GINS2, CD300LB, NRL, TAFA2, LRFN2, F5, PDLIM7, ST6GALNAC1, REXO4, EEF1G, PGA3, NUP88, PAQR6, SLC7A9, H4C12, FLG2, GRM3, TNFRSF9, PFDN4, ACOT12, AIFM2, SLC22A4, C4A, ACTR6, ZBTB32, REL, LAMTOR5, OSBPL8, UTP15, TXNDC17, APEX1, MYBBP1A, EME1, ABCC11, TRMT5, KCNC3, DYRK1B, SIGLEC10, PTPRB, ISOC2, GPC6, IFNA2, NR2E1, SLC41A2, ZNF780A, RRAGA, CD79A, S100A11, TNNI3, SYPL2, PSG3, HCN1, RPL24, HEG1, TICAM1, ZNF443, VWF, MUC15, NELL1, LHX9, KTN1, ZNF700, CAVIN1, DOP1B, RPS27A, UROS, POLR2L, RASGEF1B, TAP1, CER1, LGALS3BP, GUSB, MLYCD, MAGEA1, SFXN3, FAF1, TSPYL5, SLC25A24, H2AC13, HBQ1, TCF3, CFH, RPS6KB1, SCGB1C1, KCNJ2, HBEGF, LRP1B, GPR62, SLITRK1, NPY1R, ZNF493, ZNF750, IL4, HOXB9, H2BC15, COL14A1, SLC12A3, TJP1, LRRC36, LILRA2, KIF4A, MIOX, AURKA, CD207, LCE1F, FOLR2, ZNF358, CSN3, LIPE, HLA-C, CRNN, FAM3A, RPS17, LSM5, MGA, RFK, MRFAP1L1, NDUFA11, ADH6, PILRB, PHIP, SPINT1, ZNF100, GSTZ1, LYNX1, FPR1, USP49, GMFB, UBTF, TVP23B, KRTAP4-7, MX1, TRIM21, RPL17, GLI1, IVL, TTF2, DRD4, GPR88, CDCP1, CLRN3, CD160, RBP4, FCN1, ZNF101, ISCA1, SKAP1, FAM81B, MNDA, CHD2, LCN2, CRKL, RNF213, SORBS2, SHARPIN, RGS4, FBLN2, ELK3, DSG3, SH3BP1, ZNF641, JPH4, SLC22A7, ZNF217, BEX5, TNF, GZMA, ZFP36L2, CRYGD, REG1A, PCDHB8, AKAP11, SPINK4, OCA2, IL5RA, PLPP5, RARB, INSL5, DCTN1, PPP1CC, MRPL22, TMC4, GPATCH4, FHIP2A, EXOSC3, SLC25A5, PPAT, GEMIN4, CA10, LYPLA1, SAXO6, SMARCA5, PFN1, RBM43, ATF1, MRPS12, TMEM145, DPYSL3, DPP9, PCLAF, CMPK1, GABRA6, TMSB4Y, TNFRSF25, GLRX5, HIBADH, LTB, AHSG, DZIP1, FCRLA, ANKRD37, CLCA2, PPP1R15A, ZNF232, HADH, ASB11, CYCS, RBPJL, POLR2J, BTN2A1, RPS21, TRNT1, VRK1, ILDR1, CFHR2, UBE2T, MT1G, NR2C1, PCDH12, IRX5, NKX1-2, COL6A3, RNGTT, PLAC9, SGK1, UBAC1, PRCP, ZMYM2, NAGS, MRPL58, DDR1, LEAP2, SMCP, ASPN, KIR2DS5, ARHGAP22, ZNRF4, PLIN3, SNAP23, DOCK2, LCE2D, KRTAP8-1, PTGFR, PTOV1, ARHGEF1, HCRT, IL2RB, PGLYRP2, GZMB, ECE1

Column: jgenv03p0029s1.xlsx-supplementary_Table_S2-Unnamed_6
Genes (339): MAP2K1, HMBOX1, HAO2, RNF7, IPO8, MIB2, TEK, CAPN15, ZNF256, PLEK, PDCL, CHD9, GAPDHS, PFDN6, EPHA2, EPHX2, TMED7, MOV10L1, METTL13, MEI1, FHAD1, MRPL4, RETSAT, PSMC3IP, PPP6R2, CDH12, FEM1B, CAP2, EXOSC9, ZNF761, ARPC4, SPEN, MIA2, F2R, PICALM, CNP, ZZZ3, REG1B, UBE2O, RHOV, IRX2, LUC7L, STING1, GLT8D2, DUSP10, ADAMTS12, ALOX15B, IFT81, SNAP91, S100A14, BTBD1, IGSF10, SLC35B1, ZNF571, SLIT2, DYNC1LI1, H4C11, MAGEA2B, CSAG1, CD8A, RBM26, ATP2A1, SKIL, ATP4A, CLEC4A, SLC39A9, EIF4G1, ZNHIT1, FBXO33, LGALS14, DMXL1, DHX15, ADGRG1, DCN, PKMYT1, LGALS1, NKG7, GADD45B, AGXT2, SCGB3A1, IL5, RNF14, SLC35A5, AQP10, ARHGEF15, DEFA1, PECAM1, PPOX, PGK2, LBX1, S100P, CCL18, UPP2, PKP1, HACD2, SOAT1, OSGEPL1, KIR3DL3, RIN1, CILP, OSCAR, RPS9, TRPC1, NLRC3, ZC3H11A, LCE3E, WDFY4, SLAMF8, ODAD2, UTP4, PMVK, SCN2A, TAF7, GEMIN5, PSMA7, MX2, SLC5A8, CTSD, PPP2R1B, KRT77, DCXR, H2AC4, HSPE1, SPIB, PTP4A1, EID1, POU6F1, SLC45A2, ITGAM, RIMBP2, MND1, GPR26, PACSIN2, YAP1, TMEM63B, SACM1L, TMEM79, KLRB1, SLC22A8, FBXO15, CDH17, HYCC2, CCDC47, JPH3, UBE3A, WASHC4, IGSF9B, OPALIN, HLA-DQB1, TMPRSS11D, MORC3, RECQL, PAH, ZYX, HRH4, GTPBP6, TPX2, ZNF14, AKR1D1, PPP6R1, IFNA5, DPY30, ASH1L, MRPS24, ARHGEF9, GMPR, GRIP1, HOXD10, MPPED1, PCDH8, FIBP, SPRR1B, IKZF3, NAP1L2, BCL7A, CDC45, PRKCSH, HLA-G, AMELX, HOXA6, MAP3K11, ANKRD22, TEKT3, TMEM131, RPL26L1, SLC39A10, BRMS1, MYOM1, FADS3, MSH2, HLF, PHLDA1, TAF13, CREG2, AKR1C4, C8A, TRIM34, LCT, H2BC14, AIRE, DCBLD2, E4F1, TRARG1, GLT1D1, PGGHG, IL6, FRY, TMC5, SIGLEC9, TSR1, CD40, CLCNKB, SLC40A1, KRTAP3-3, C1QC, HTRA1, MBTD1, RPS27, DPYSL5, RDX, WDR3, AKT2, TLCD3B, GRIN2C, ATP5F1C, MT1H, LALBA, NAE1, HFE, TNS1, TSPY1, TMCC2, SMTNL2, AR, PYY, CABP2, ABL2, ECI2, KRTAP12-1, HSD17B4, C4B, PSMB2, COLEC11, MAGEE1, UAP1L1, IFI44L, WNT8A, FBN1, SH2D1B, PTGES3, ALOX12B, EPPIN, SIX3, RPL10A, MRTO4, LSM7, LRRTM3, PSG7, CDC40, FCRL2, ICMT, OLFML1, ELF1, UBL5, ATP8B4, OCLN, ZKSCAN8, PSMF1, COXFA4L2, DTL, TNIP3, MAP2K2, CRCT1, H1-7, MUC2, BRINP3, FEN1, GSTT1, AKAP5, PTGIS, HTR1A, WAS, OMG, SNRPD1, PRP4K, GTF3C1, SYNPO2, SCAF1, NDST1, NAMPT, TXNDC12, L1TD1, PCDHB15, NTN4, CENPO, FBXL15, ABHD8, AIPL1, EPHA5, LCE1D, TYMS, VGLL2, STAT1, PMCH, SIRT3, ARHGAP4, LSM2, NUP43, PIH1D2, HTN1, TOMM7, VPS50, THBS4, RPL22L1, ZNF492, KLHL3, RNF115, COMMD8, C5AR1, PRPF3, DMAC2L, RAD54L, ANAPC10, ARG1, NKX2-5, AASDHPPT, SERHL2, CEACAM7, KIF17, USP53, MIF, FOXB1, TIPE2, POLR2B, LSR, BATF2, CRYGB, LTA, MRPL48

Column: jgenv03p0029s1.xlsx-supplementary_Table_S2-Unnamed_7
Genes (336): ALS2CL, ZSWIM6, BAGE, RHOF, HLA-DRB4, TCEA3, TLN1, SLC17A3, CCL16, RPN1, CEP170, FBXO7, RWDD1, NLK, ORM1, KIF20B, SPRR2B, ZNF428, TMEM132D, CYB5A, ZNF593, IL36RN, GABRA5, CLEC10A, SLC24A2, RAD18, ENPP6, HOXA2, RASEF, ARMCX6, PLA2G4B, TCF12, ZNF430, ZNF549, ACACA, NDUFB4, ARFIP1, LILRB4, CYP17A1, CCNL2, GIMAP6, RANBP3, AMER3, AGR2, BTK, EGLN3, UNG, GPR20, SNX14, HAT1, PCDHB3, WNK1, ZNF253, HSPB7, GPR174, PMP2, ASMTL, KBTBD2, GBA3, REG3G, PFN2, CLU, LRRC19, ALDH1A1, GPR6, RSAD2, DLGAP5, RAB11FIP4, DR1, ISG20, SMC1B, SUCLA2, GPR143, CRYGC, ESPL1, CEP57, CST7, LAMTOR3, PHLDA2, FKBP1A, ADGRL4, RAB11B, KHDC4, SUPT4H1, SYNE1, MRPS18A, IL4I1, UBE2M, KLK12, ITPK1, KIR2DS1, SYVN1, CD80, FGFBP2, RPS5, GSC, PRAM1, GCLC, SCARA5, OVOL1, ZNF711, IRF2, FCGR2A, PACS1, ASPM, TSEN34, STK17B, TCN1, SNX3, CD53, KIF2B, NAB1, B4GALT5, CD180, ZNF382, CCR1, ABHD14B, GSG1, SLC22A12, GPC3, ETV3, TWF1, GBP1, LARP4, PIK3C2B, USP16, DPH6, HYDIN, SLC25A38, NBPF10, DTYMK, LCE3C, NAP1L3, NCOA6, ZMAT1, MCM2, PRELP, GRN, CPVL, SLC17A2, STK32C, AMBP, TIMP1, RET, EHMT2, MVP, NPPB, SUPT6H, PTPRA, KRT28, LUM, IL21R, ATG4C, STXBP6, ARHGDIA, PDCD11, EFHB, RPL7A, BPI, USHBP1, IFRD2, H4C5, CAPNS2, GAMT, MS4A6A, MRPL33, KRT71, CD209, DMGDH, MAPK6, MRPL36, MYT1, H2AC8, DYRK1A, RPS7, DCLRE1C, ASIC4, EIF3A, JUNB, PRB3, SLC37A4, UXT, TOP2B, PGS1, LINGO1, TAFA1, PRPF38B, TRIM9, RGS19, IFNA1, HSP90AB1, BTLA, PPAN, ZNF551, FAT4, PTPN12, TXNDC9, NCAPG2, RHAG, PSMB5, REG4, SPTBN4, CXXC4, PTTG1, CNBP, FXYD3, ACTL6B, NUMB, TRIB2, CAPN9, PHB1, RAPSN, GABRA1, SCGB1A1, TNFRSF14, BRD3, CATSPERD, PLEKHA3, ST6GALNAC4, NUDT10, MYF6, SETD3, PER1, TRIM29, PSG5, FANCA, MT1E, NXPE1, ERBB3, PSMB1, MAN1C1, KIF5A, NEMF, NDRG3, KMT2C, RSPH4A, H2AC17, PLAA, SCRIB, NDUFS6, CCL2, AQP7, CD93, FLRT2, SLC7A13, TMEM14B, HMX2, ZFP42, NLGN4Y, SIGLEC7, IDUA, TEF, RPS29, CLCF1, GNRHR, ESRRB, ZNF205, FEZF2, LCMT2, MAPK8IP3, ACTRT2, BACH2, ZNF10, ARID4A, ANKS4B, ALCAM, ARHGAP45, MSL3, FAP, PRMT3, RRS1, PHLDA3, VCX2, CYP4Z1, CDH18, CNN3, DNAH2, PTF1A, RECK, HOXA10, STAG2, MSH6, USP18, BBS9, TMPRSS6, TIMP3, CD2, NIPBL, ACTN2, STAC, CDCA3, GKN1, UTP14A, HSPA14, EIF2B5, POLR2K, NOVA2, GP1BA, CCL25, IRF7, MATN3, CRYGS, PKN1, RPS6KB2, SLITRK3, ZNF225, AKT3, TSPYL4, ROPN1, ADAM18, FNDC5, ANKRD13D, PRSS33, EMC3, ITGA3, CSPG5, TDP2, SHPRH, ARL5B, CSAG2, BUD31, ADGRE3, CD79B, PPP1R13L, ACADVL, SGPL1, ROM1, VGLL3, ZNRF1, SLC1A4, KRT16, COPA, OXNAD1, MOGAT1, PSMA4, PNN

Column: jgenv03p0029s1.xlsx-supplementary_Table_S2-Unnamed_8
Genes (325): CREM, GSPT1, CEP55, CCL20, SBSN, ZNF562, GNAI3, UBA7, ZNF224, NDUFB9, PAIP2B, HLA-DMB, ATRX, ZNF652, GTF2H5, HEXB, MUCL3, GINS4, CIDEA, FUT3, PHF21B, DPH2, COLEC10, TEX264, EPC1, PMEL, PIGA, DNMT3L, AMDHD2, GIP, GJA4, CD40LG, EFCAB6, KDELR2, NR4A1, KIR2DL5A, KLHL30, CPA4, SLBP, CYB5R4, CIC, ADM2, CKS1B, TRAF1, TAF1C, SYNPR, ZNF678, OPRM1, UBQLN3, SEC31B, LILRB5, UGT3A2, CYLC1, H2AC14, TREM2, HVCN1, KCNQ2, STXBP3, MCM3, CWF19L2, ADAMTS1, AIP, TNFAIP6, HP, UBN1, UBE2N, PRB4, TSHB, GYS2, CACNG2, TDRD7, CD247, MRPL42, RPL13A, CPA2, ZNF600, PCDH18, CDK4, KIFC1, DCC, HNRNPH2, ATP6V1C2, SLC6A18, IFI44, CMTM2, P2RY8, TMEM126B, CNTN1, DYDC1, LUZP2, TRPM7, LATS2, LSM3, ARAP1, LCE3A, SLC5A7, CPEB2, UBXN6, OAZ3, IGFBP5, FOXF1, P2RY11, TXNDC11, MRPL21, GNA13, DBP, LCE1B, POU2AF1, MAGEA8, PSMA6, HOXA3, ARHGEF16, HNRNPR, PTGER4, CHD3, SERPINA3, ADSS2, KRT15, C3, CA9, MYH1, CHORDC1, C3AR1, RPS4Y2, MYPN, PQBP1, SPATA17, LEF1, SPRR2E, COL5A2, KIF18A, CEACAM6, NCKAP1L, RNF135, CLEC3B, CXCR6, ALOX15, MRPL35, ELAVL4, ZNF426, BYSL, TSSC4, CLSTN1, GRWD1, TTLL3, NOTUM, OGA, DHTKD1, PRAME, DDOST, KRT14, TMEM144, ELF3, IGSF1, CLDN18, MUCL1, DAZL, CA7, HOXA9, GYPA, ACTR3, SLC5A2, DES, GIMAP4, NCAM2, IGSF3, ZNF222, H3C2, NMNAT2, HSBP1, GPALPP1, SORBS1, AKT1, TRAPPC4, OAS3, ALG13, DPP10, RHCE, PRSS3, AKNA, NPAS1, FNIP1, FADD, UPF3B, RBMS3, LRRC25, CDC73, LILRA1, EPYC, LRGUK, RAP1GDS1, HCK, SSTR1, CDCA8, ACOT1, STX7, TSPO, NAT2, KRTAP6-2, CGA, ZNF471, KALRN, RRAS, CRYBB2, GNB2, POLL, KCNA4, FERMT2, MEP1A, NDUFA6, SLC33A2, YPEL2, PVALB, GABARAPL2, PLA2G10, ADGRB2, BST2, RHOH, IFNA14, GFRA1, LCP2, MICAL3, ADD1, RB1CC1, GALNT16, MT1X, IFI6, COX11, CYP4A22, NBR1, FECH, LIN9, RPL23A, PPP4R3B, CYSLTR1, MLLT11, ANKS1B, MPL, APOA2, CRYBG2, NTNG2, TATDN2, ADAM11, NDUFS5, ANXA2, SERPINB8, TNFSF11, THRSP, CUL5, H3C10, TBL1XR1, CHD8, CCDC88A, TST, RBM25, RAN, USP42, SLC39A3, TMPRSS11E, COMMD1, R3HDM1, KRT27, LRCH4, CDK18, IL18RAP, DSG2, NIP7, MRC2, ACAT2, SCN5A, CMKLR2, DNAH10, STARD4, PCDHB14, MYOC, XAB2, MS4A3, CD163, TMEM69, RAB31, PRPH2, UBA52, ZDHHC14, OMA1, ACADSB, CXCL10, ST18, SPATA7, NES, ZBTB14, MIA, NFKBIA, CR2, CLTC, OMD, SGMS2, KRTAP1-5, DMBT1, PROZ, ACTN4, GDF3, CCDC106, EPOR, NDUFB11, MMP28, DHX36, PAPSS2, FARSB, ZC3H6, DDX10, JAK1, ENO1, SFSWAP, NOTCH4, CPNE4, LDB3, PCCA, SLC17A4, WDR1, WIZ, CEP95, LBH, GK, LYPD4, DUX4

Column: jgenv03p0029s1.xlsx-supplementary_Table_S2-Unnamed_9
Genes (325): IFI16, HNRNPA2B1, ROBO4, FKBP15, SIGLEC8, RFX4, TNNT3, KISS1R, COPS5, TGFB1, ELF5, MCM7, PKP3, ADGRE2, GRHL2, CCL5, GPR55, GPD1, SNRPG, RPLP2, PARP3, APOL1, VAMP7, DPPA3, GUF1, PHACTR4, CTSV, PSMD6, PRSS2, SOX18, SH3BGRL2, CSH2, E2F1, HRG, H3C1, ROPN1B, BCLAF1, PILRA, MFSD2A, PER3, MYLK2, NLRC4, GPBP1, UGT3A1, PON1, KRT5, NPHP1, ZNF682, GCAT, SPTA1, VSIG2, GIMAP5, LSM4, THBD, DHRS2, COX17, CST3, A2ML1, ATP2B3, FOXO4, FGD2, SERPINA7, RHOT1, ZNF667, POU4F1, CXCR3, BAIAP2L1, HOXA11, STAB1, LDHD, TESPA1, MT2A, PARP9, ANKRD30A, JUN, TCL1A, TXNL1, QRSL1, ALG8, TMEM63A, DNAJB14, NKD1, HLA-DMA, RGMA, CD3D, ABCA8, ABCD1, SSH2, CKS2, IFI35, TRIB1, CXCL3, TRO, RBL2, TMCO1, ASGR1, IQUB, WDFY3, HBS1L, NDUFA7, TDRD1, CFB, RIF1, KRTAP9-3, DKK3, PEX3, ZFP82, DNAJB1, MTMR6, LYPD3, ZNF141, TMEM174, LRRC46, GKN2, TBC1D3, MED16, RAB8B, DOK6, HMMR, GSDMC, RFC2, AQP2, ADAM33, ZNF536, FCRL5, NFYB, LAIR1, NAGLU, SH3GLB2, PF4V1, SCAP, EDEM2, HSPB6, MRTFB, CUL4B, CD300LG, GINS3, UCHL1, TRIM52, PTX3, RAC2, GTSE1, MUC13, CRB3, PHF23, HMCN1, UTY, RELA, VAPB, CARD10, ACSBG2, RBM33, PAGE2B, MCCC1, GLRA3, RGS8, TXNDC5, MSN, FSHB, CCDC86, TPI1, CORT, YPEL4, SLURP1, RHO, ATP6AP2, SELENON, PHACTR3, SFTPA1, CPOX, NRBF2, SLC18A3, CCN1, MUC7, ZNF268, MAP3K9, POM121, CEACAM5, NOCT, RFC3, WDTC1, MED13L, ANK2, MIP, SCN1B, MMP25, SPATS1, KIR2DS2, TRIP11, RNF13, SYN2, NKX2-2, HOXB8, UQCRC2, ADAMTS5, DNAJB11, PCP2, TTC33, TRAF5, SNRNP70, NDUFS3, TTN, ARHGAP12, PEX16, TMEM119, PSMG1, OLFM4, FBLIM1, ATP1A2, ZFP36, UTP20, FAABTP, SLC8A2, PCM1, EIF3G, PPFIA2, TMC8, NBEA, HPCA, CD109, TLR2, BAZ2A, ATOSB, WNT2, CALCR, LRFN3, NUDCD2, DPT, UQCRQ, TMOD3, CNOT3, SESN2, AURKB, IFNA17, CCDC92, TREX2, TRPM1, LIN28A, UGT2B4, GPR18, SNX17, BCL9L, ZBTB40, MRPS22, AP1S1, WNT7A, CDSN, ACOT2, DEPDC1, MPO, GNA11, KANK2, MS4A4A, ADCY5, XIRP1, PHF1, APOC3, IFIT5, SIGLEC1, PCDHB4, ERN2, CDC27, MRPS17, SIL1, MAEL, UBTD2, BMP7, RCSD1, KLF7, F11, ESR1, OGT, BCL7C, RPL8, ELOVL6, SNPH, KRT34, LRP10, MAP2K4, KLHDC1, GRIA4, MYSM1, THBS2, TRIM58, PRG3, XCL1, SP3, CENPB, LINGO2, EBI3, PNO1, SLC7A1, TTC27, IRF5, RPL3, PUM3, MRPL24, SLC26A2, MVD, ASCC2, RBP2, ODF1, CYP4A11, PSMA3, SRP72, SERPINB7, PIGX, SASS6, CLPS, MEF2C, GSTA1, ATP5MK, AKR1C2, EEF1B2, ADAMTS7, KRTAP13-1, NME8, CCAR1, HEMGN, KDM7A, RNMT, PLCZ1, BTN3A2, SCPEP1, ASTN2

Column: jgenv03p0029s1.xlsx-supplementary_Table_S2-Unnamed_10
Genes (324): GPI, RPH3A, CCN2, KIFAP3, CDC16, CAPN1, SRSF1, WDR77, KLK14, METAP2, FURIN, SAMD4B, APOA1, IL12B, SLC22A15, PGM3, ARID1A, DPY19L4, VAT1, EEF1E1, SNAPC2, FCGRT, TNFRSF13C, SERPINB5, TCF19, PLAAT5, SF1, PUS1, CLPTM1, MRPS34, PUDP, SCN8A, WDR33, LIN7C, PGC, A1BG, SPINK7, PCNX1, NNMT, RPS8, NDUFS4, LOXL4, PHKA2, SIVA1, UBL3, OPA1, KLRD1, EIF1B, BRCC3, GAS1, BTN3A3, TUBA3D, UNC93B1, KLHL6, F13A1, CCL8, HSPB2, CACNA1H, LAPTM5, MYO1G, FRG1, DMTF1, MAG, CHCHD4, S100A16, RELB, PCNA, CLDN6, KIR3DL2, ZNF135, RPL14, NT5C1B, DCLK1, SPINK5, PDS5B, TBC1D15, ABHD10, SMNDC1, ZNF416, KIF2C, DHCR24, FXYD4, NDUFV2, PCCB, ZNF69, CDK5RAP3, HOXB3, SMC5, EGR4, COX7B2, NETO1, RPAP3, CCT6A, HLA-DQB2, SNX13, GRINA, PPP3CC, NLGN4X, CD58, TPCN1, RGS7, LRRC31, MMRN2, GTF2A1, PRKAR1A, EPX, RIOK2, NR2F6, MEGF9, MPHOSPH8, AK1, SMS, KCTD17, MASP2, NUDT11, SLC10A2, DRC5, EMC6, CCNT1, KLK8, LECT2, BSCL2, CACNB4, NPAS3, PPP2R5B, PTGS2, APOL6, SACK1E, COL4A3, ALDH1L1, CNMD, TINAGL1, ABCB10, KCNG4, PSG2, CYP4X1, GNG13, SIRPB1, RNF170, MCM5, MAPK8IP2, ARFGEF2, CRYBB3, SYNPO, SNX7, RHOJ, TCF4, DMP1, NHERF1, RAD51AP1, ATP5PB, TULP1, FAU, EVX1, WDR76, CHD5, CDC34, USP11, TRPC6, NFIL3, ANKRD12, PRL, PAQR7, OLIG2, GABRP, H2AC16, NRXN3, CASQ2, ZC3H13, MFAP3L, PTRH2, CD5, SPRR2A, SLC28A3, TBX21, CAV2, SP5, BCL2, NT5C, TIE1, TREH, NFU1, TAF9, CHD1, SNURF, TSPYL2, NDFIP2, TLR7, MFAP4, GPR15, IGSF6, KRTAP17-1, CFHR5, FGR, ANKRD2, DRC7, LENG8, CSH1, SDHB, KLF3, C1QTNF2, CHAC1, EN1, RSRC1, TIMM9, ETV7, AKR1C1, SNX8, ERICH1, SP100, DNAJB13, STUB1, GP9, ESCO1, RALGPS1, IL18R1, FOXO1, PRTN3, PIDD1, ZFYVE16, DOCK11, CITED1, CEP63, UCP3, ZNF429, COL9A3, SEMA3G, MT1F, GIMAP7, NAA38, VPS13A, SPRR1A, SYTL2, SULT2A1, CD151, PDGFA, CAPZA3, TMPRSS4, PCDHB10, PLG, TMEM176B, NUDT5, H2AC12, SERTAD1, PPP1R1A, RASL12, HIVEP1, SPRN, CD248, MMP24, KCNN3, PRKD2, FCGR2C, MACROD1, RSL1D1, PPP4R1, GABRA2, ZNF195, DNM2, EDN2, COX7A2, B3GNT6, EIF4G2, TTC29, IER2, ZWILCH, HBD, PADI4, FXYD5, PRDX2, NMU, ASNS, FDXR, CACNG3, CASQ1, MEP1B, PRRX2, RBM7, FBXL13, CERT1, GBP5, VPREB3, CNIH2, GCK, RANBP10, IFNA21, APEH, RLF, ARHGEF5, LSS, CCR7, KRT31, WDR43, MINPP1, FLG, MAPKAPK2, UBE2L6, KLF15, ERCC6L, STAP2, LRR1, PXMP4, HORMAD2, LGALS4, GNB5, SKAP2, TEX14, ISL1, OVOL2, PNLIP, C7, MOB1A, ASGR2, RPL29, EMG1, IL1A, PKIA, SNRPF, TLR4, KIF11, RETREG1, SURF4, ZNF200, GNRH1

Column: jgenv03p0029s1.xlsx-supplementary_Table_S2-Unnamed_11
Genes (324): ARC, CREB5, NCOA4, TRIM31, ASB4, CCL28, PAGE2, ZC3H12A, FLNA, CCKBR, STAP1, FGF12, RPS28, H2AC21, HDAC5, ATP8B2, PIGB, DYNLL2, PHF21A, PAK1, CARF, ITGA2, USP9Y, FOLR3, POF1B, CLDN1, PRKAG3, AKR1C3, POLR1H, ANK3, YME1L1, CLEC4D, SCHIP1, EHBP1, GFPT1, PSMA8, WDR45, JMJD1C, PIGT, NBPF11, CRYGA, ID4, VSIG1, CRISP1, LRG1, HMBS, GNL3L, UGT2B28, RSRC2, OGN, FBXL19, HDAC2, KPRP, NR3C2, STAR, HBM, ADGRE1, PDE6A, FZD1, KCNC2, PCDHB5, TFF2, POU3F3, PRB1, NDUFA9, HASPIN, PRM2, ARPC1B, HEY2, TMPRSS11B, TUBGCP6, SSB, KIR2DL4, SLC36A2, CENPI, ERC2, ZNFX1, DDN, BPGM, KIF15, AQP5, SRR, CBX2, MORN3, CSRP3, FH, JMJD6, MOGAT2, PDE7A, ELMO3, CPA1, DDB2, PBK, CAV1, BNIP2, CLCNKA, ZHX2, MYL3, STX8, COL4A4, WDR12, HOXA1, MAS1, BTN1A1, CXCL5, TUT7, ITK, KCNJ6, NEK1, FASTKD2, IFNG, HLA-DRB1, FBXO5, BTN3A1, TM6SF1, ZNF84, LARS1, GAD2, DCP2, HAO1, ACKR3, SLC18A2, RPS10, SERPINE1, CEBPG, HSD17B13, NCF4, KCTD12, INMT, ABCA13, ZNF613, SLC19A3, CD33, BMI1, PFKM, GCLM, AP2A1, CD3E, KEL, GIMAP1, NAB2, ZNF681, CYP2C18, SEC63, IFT74, CLEC4G, ADHFE1, ASPSCR1, RASSF4, DHCR7, KREMEN1, RAP2C, HCLS1, TRIM71, RGS5, KRTAP3-2, PIGZ, CYP3A43, AIFM1, STOML3, ERGIC3, ELOVL4, POU5F1B, BOP1, UBE2E1, DENND4C, TRAPPC1, KLK10, PROP1, AFM, BBX, SAMD9L, NOL6, HSF1, TCP11L2, COX5A, ST8SIA4, RNF19A, MYBPC2, GPT, MAP3K8, APOB, MARVELD3, GRM4, GAR1, REV3L, CLPP, TRIM46, DENND1C, PNPLA6, ATP5MG, SYT5, CSHL1, TREML1, BRWD1, SLC6A19, PDSS1, IRX1, CTSA, MT1A, CPEB4, KIF27, POLD1, DLGAP4, KLK11, WBP1, SYCP3, SPRR2F, RPL19, ATIC, TMEM176A, CASP4, KRT33A, FGL2, RPL36, GNG12, ADH1B, LIAS, TP53I13, TDG, PGR, H4C14, CNOT8, API5, EPSTI1, GPATCH8, MOBP, ERO1A, NAA16, GPRASP1, MS4A1, BCL10, MZF1, PDK2, MLXIP, PPP1R14A, OSBPL5, STMN3, TSC22D1, ATAD5, MFNG, TRIM37, KIAA0408, GPR87, MRPL17, TLE1, FAIM, IDO1, CYP51A1, ZCCHC10, MAP4, CTSG, SLC5A11, HUNK, SBNO1, SATB1, LMBRD1, CYB5R1, LAYN, ZNF160, RAB17, TMED9, PREB, SOX21, LIMD2, SEMA3D, SPATA3, PSMD14, NAT10, SCO2, IFNB1, CDH7, NCBP1, ITGAL, PLN, CFAP52, DUT, TCP1, HNRNPDL, COPS4, SPECC1, HOXD9, FPR2, RALY, NECAP1, NIBAN2, CCR8, RPUSD3, PERP, FGD5, LPAR2, CSE1L, CABP7, TBCD, SREBF1, KCNA1, RGS9, TMIE, EPPK1, GET3, ST8SIA2, PSG1, ENY2, PIBF1, FOSL2, TAT, RPA3, KCNH3, ABCB1, ADGRA2, SNRPN, ZNF638, RNASEH2A, TTYH3, SF3B5, DDR2, NIT2, CSNK2A1, ETS2, MEA1, NEK2, ATP6V1A, PDGFRB, CIITA
